Paper: PMC9528698 (part 2 of 51)
Source: Rummagene, which extracts columns of genes from supplementary tables. Genes are given as human symbols even where the study used another organism, and not in the table's order.

Column: NIHMS1835045-supplement-Supp_table_20_3.xlsx-control_PVneg-Gene
Genes (1042): A4GALT, AAMP, ABCF1, ACAA1, ACE2, ACKR3, ACOT2, ACP2, ACSM5, ACTB, ACTC1, ACTN2, ACVRL1, ADA, ADH1B, ADH5, ADI1, ADIRF, ADM, ADPRHL1, ADRA1A, ADRM1, AGBL1, AGBL5, AGPAT2, AIFM2, AKAP6, AKR1A1, AKR1B1, AKR1C1, ALG1L2, ALG3, ALKBH2, ALPK2, ANAPC13, ANAPC15, ANGPTL1, ANKRD2, ANKRD35, ANO5, AP2S1, AP5Z1, APEX1, APLNR, APOBEC2, APOE, APRT, AQP7, ARAF, ARF4, ARFIP2, ARFRP1, ARG2, ARID3A, ARL4D, ARL6IP4, ARMCX3, ARPC1B, ARPC5, ASL, ATF4, ATF6B, ATG4D, ATP1A2, ATP1B3, ATP2C2, ATP5F1D, ATP5IF1, ATP5MC1, ATP5MC2, ATP5MC3, ATP5ME, ATP5MG, ATP5MJ, ATP5MK, ATP5PD, ATP5PF, ATP6V0B, ATP6V0D1, ATP6V0E1, ATP6V1F, ATP6V1G1, AURKAIP1, AZI2, B3GAT2, BAG5, BANK1, BAX, BBLN, BCO2, BEX3, BHLHE40, BICDL1, BIN1, BIN3, BLOC1S4, BLVRB, BMPER, BMX, BRIX1, BRK1, BSG, BTF3, BTG1, BZW1, C14orf119, C14orf180, C1R, C3, C8orf33, CACNB2, CALHM2, CAPN1, CARHSP1, CASQ2, CATSPERB, CAVIN1, CBR1, CBX3, CCDC107, CCDC192, CCDC69, CCDC85B, CCL11, CCL2, CCNG1, CCSER1, CCT5, CCT6A, CCT8, CD151, CD248, CD36, CD63, CDC37, CDC42EP1, CDC42EP2, CDC42EP4, CDH18, CDIPT, CDK18, CDK2, CDK2AP2, CEBPB, CEBPD, CENPO, CENPT, CERS2, CES2, CFAP61, CFD, CFL1, CFL2, CHCHD10, CHCHD2, CHCHD5, CHRM2, CIAO2B, CKM, CKMT2, CLIC1, CLIC5, CLNK, CLPP, CLTB, CNPPD1, CNTNAP5, COA3, COA4, COCH, COIL, COL6A2, COMMD2, COPS6, COPS8, COPS9, COQ10A, COQ10B, CORO6, COX4I1, COX5A, COX5B, COX6B1, COX7A2, COX7B, COX7C, COXFA4, COXFA4L2, CRYAB, CSDC2, CSF1, CSKMT, CSRP1, CSTF2T, CTNNA3, CTNND2, CTSC, CTSL, CUEDC2, CUTA, CWC15, CWC25, CYC1, CYCS, CYGB, CYP4X1, CYP4Z1, CYSLTR2, DAZAP2, DBI, DCC, DCXR, DDAH2, DDIT3, DDOST, DDX18, DDX39A, DEGS1, DES, DGAT1, DGKG, DHPS, DHRS3, DIAPH3, DMAC2, DNAAF2, DNAJC8, DNHD1, DNPEP, DNPH1, DPF3, DPH3, DPM2, DPP7, DPY19L2, DRAP1, DTNA, DUS3L, DUSP1, DYNLT1, DYNLT3, EDF1, EDNRB, EEF1B2, EHD2, EID1, EIF1, EIF1AX, EIF1B, EIF2B4, EIF2S2, EIF3D, EIF4A1, EIF4A2, EIF4A3, EIF5B, ELANE, ELP5, EMC6, EMD, EMILIN1, EMP3, ENO1, ENY2, EPHX1, ERAL1, ERBB4, ERCC6L, ERH, ERP29, ESRRA, ESRRG, F3, FADS1, FADS3, FAIM2, FAM50A, FASN, FAU, FBLIM1, FBXL15, FBXO40, FGF10, FGF12, FGFR4, FHOD3, FITM2, FLT3, FMNL1, FPGS, FRMD5, FSD2, FTH1, FTL, FUCA2, FUOM, FYRD1, FZD4, G0S2, G6PD, GADD45B, GADD45GIP1, GALNT17, GAPDH, GAS1, GBE1, GCNT2, GDAP1L1, GFER, GGT5, GMPPB, GNB2, GNL3, GOT1, GPANK1, GPATCH4, GPR75-ASB3, GPRC5A, GPS2, GPX3, GPX4, GPX8, GRAMD1B, GREB1L, GRHPR, GRIK1, GRIN2B, GRIN3A, GRINA, GRN, GRTP1, GSPT2, GSTK1, GSTO1, GSTP1, GTF2A2, GTF3C4, GUCD1, H1-0, H2AJ, H2AZ1, H3-3B, HACD1, HAX1, HDAC1, HDHD3, HES1, HEXIM1, HIGD1B, HINT1, HINT2, HLA-A, HMG20B, HMGN3, HMOX2, HNRNPA0, HNRNPH2, HOOK2, HPR, HSD11B1, HSD17B10, HSF1, HSPB3, HSPB7, HTATIP2, ID3, IDH2, IDH3B, IDI1, IFITM2, IFITM3, IFRD2, IGFBP4, IL18R1, ILF2, IMP3, IMP4, IRF2BPL, ISOC2, ITGA5, ITGA7, JAGN1, JMJD6, JPH2, JTB, JUNB, JUP, KANK3, KAZN, KBTBD4, KCNE4, KCNIP4, KCNQ1, KGD4, KLF10, KLHL31, KPNA2, KRT10, LAMC2, LAMTOR4, LAMTOR5, LAPTM4A, LARP6, LCNL1, LDB3, LDHA, LHFPL4, LMOD2, LPAR6, LRCH4, LRP4, LRRC2, LRRC39, LRRC9, LRRTM3, LSM5, LTBR, LYSMD2, LYSMD3, M6PR, MAD2L1BP, MAGEH1, MAOA, MAP1LC3A, MAP3K19, MAP7D1, MAPK4, MARCKSL1, MAT2A, MCFD2, MCRS1, MED19, MED31, MED8, MGP, MGST1, MID1IP1, MIDN, MIEN1, MIS12, MLF2, MLIP, MLX, MMP14, MOB3A, MOB4, MPDU1, MPG, MPP3, MPST, MRGPRF, MROH2B, MRPL14, MRPL18, MRPL28, MRPL36, MRPL4, MRPL41, MRPL50, MRPL54, MRPS10, MRPS12, MRPS14, MRPS16, MRPS18A, MRPS18C, MRPS21, MRPS26, MRPS7, MRTO4, MSC, MSMO1, MT-ATP6, MT-CO1, MT-CO2, MT-CO3, MT-CYB, MT-ND1, MT-ND2, MT-ND3, MT-ND4, MT-ND5, MT-ND6, MT1X, MT2A, MTCH1, MTUS2, MYBPC3, MYDGF, MYH14, MYH6, MYH7, MYL3, MYL6, MYL7, MYL9, MYLK3, MYO18B, MYOCD, MYOM2, MYOM3, MYPN, MYRFL, MZT1, NAB2, NACA, NAPRT, NARS1, NAT9, NCBP2AS2, NDRG2, NDRG4, NDUFA1, NDUFA2, NDUFA3, NDUFA6, NDUFAB1, NDUFAF3, NDUFAF4, NDUFB1, NDUFB2, NDUFB3, NDUFB4, NDUFB9, NDUFS2, NDUFS3, NDUFS5, NDUFS6, NDUFS8, NDUFV1, NEBL, NECAB3, NECAP1, NELFE, NEU1, NEURL1, NEURL2, NFE2L3, NFKBIA, NFKBIB, NFYB, NGF, NIM1K, NIT2, NKAPL, NLRC4, NMRAL1, NMRK2, NMT1, NOCT, NOL7, NOP10, NOP16, NOTCH1, NOTCH3, NOVA1, NPC2, NPEPL1, NPPC, NPTX2, NQO1, NR1H2, NR4A3, NRAP, NT5C, NTMT1, NUBP2, NUDCD2, NUDT16, NUDT16L1, NUPR1, NXT1, OAZ2, ORMDL1, ORMDL2, OST4, OSTC, OSTM1, OTUB1, OXLD1, P4HA3, PABPC1, PAICS, PANK1, PAPPA2, PBDC1, PBLD, PCBP1, PCBP3, PDC, PDGFRB, PEBP4, PECAM1, PEX16, PFDN2, PFDN5, PFDN6, PFKFB2, PFN1, PGAM1, PGAM2, PGCKA1, PGF, PHACTR3, PHKG2, PIGA, PIH1D1, PIM1, PINLYP, PIP4P1, PIP5K1B, PKM, PKP2, PLA2G2A, PLAC9, PLAUR, PLET1, PLIN2, PLIN5, PLN, PLP2, PMM1, PMVK, PNKD, PNKP, PNN, PNRC1, PNRC2, POLA2, POLD2, POLD4, POLE3, POLR1H, POLR2B, POLR2C, POLR2E, POLR2K, POLR2L, POPDC2, POR, POU2F3, PPARGC1B, PPCS, PPFIA3, PPIA, PPIB, PPL, PPM1L, PPP1R11, PPP1R14A, PPP1R14C, PPP1R3C, PPP1R7, PPP4C, PRADC1, PRB2, PRDX1, PRDX3, PRELID1, PRKAA1, PRKAG1, PRR13, PRR14, PRXL2C, PSMA4, PSMA7, PSMB5, PSMB6, PSMC3, PSMC4, PSMC5, PSMD2, PSMD7, PTGES2, PTGIR, PTMA, PTMS, PTP4A3, PTPRS, PYURF, RAB13, RAB34, RAB5IF, RABAC1, RABGGTB, RABIF, RACK1, RAD23A, RALYL, RAMP1, RAN, RANBP1, RANGRF, RARRES1, RASD1, RBM20, RBM24, RBM42, RBM8A, RBP1, RCC1, REDIC1, REEP1, RGR, RGS6, RHBDD3, RHOBTB2, RHOG, RHOT2, RIC3, RING1, RIPOR3, RNF126, RNF181, RNF212B, RNF24, RNF5, RPF1, RPL10, RPL10A, RPL11, RPL12, RPL13, RPL13A, RPL14, RPL15, RPL18, RPL19, RPL21, RPL22L1, RPL23A, RPL27, RPL27A, RPL29, RPL31, RPL34, RPL35, RPL35A, RPL36, RPL36AL, RPL37A, RPL4, RPL41, RPL6, RPL7, RPL7A, RPLP0, RPLP1, RPLP2, RPS11, RPS13, RPS14, RPS15A, RPS16, RPS17, RPS18, RPS19, RPS19BP1, RPS2, RPS20, RPS21, RPS23, RPS25, RPS27, RPS27A, RPS28, RPS29, RPS3, RPS3A, RPS4X, RPS5, RPS6, RPS7, RPS8, RPS9, RPSA, RRAGA, RSL1D1, RTRAF, RUVBL1, RWDD1, RYR2, S100A10, S100A11, S100A16, S100A4, S100A6, SAP18, SAT2, SBDS, SCAMP3, SCAND1, SCARA5, SCNM1, SCOC, SCPEP1, SCRN2, SDF2, SDHAF1, SDR39U1, SEC61B, SELENBP1, SELENOK, SELENOM, SELENOS, SELENOT, SEPHS2, SERF2, SERPINE3, SERPINF1, SERPING1, SERPINH1, SERTAD3, SET, SF3A2, SF3B2, SF3B5, SF3B6, SH3BGRL3, SH3GL2, SH3RF2, SHISA3, SHISA5, SHMT1, SIGMAR1, SIRT7, SIVA1, SKP1, SLC14A2, SLC18A2, SLC19A3, SLC1A5, SLC25A3, SLC25A4, SLC25A6, SLC35A2, SLC35A4, SLC35B2, SLC38A2, SLC38A4, SLC38A7, SLC39A1, SLC39A7, SLC3A2, SLC47A1, SLC4A3, SLC51A, SLC52A2, SLC5A9, SLC60A1, SLC75A1, SLC7A6, SLC7A6OS, SMDT1, SMG5, SMIM10, SMIM15, SMIM30, SMYD1, SNRPB2, SNRPD2, SNRPE, SNRPG, SNRPN, SNU13, SNX17, SOCS1, SORBS2, SPAG7, SPCS2, SPDYE2, SPDYE2B, SPDYE5, SPHKAP, SPRTN, SPSB2, SPSB3, SQSTM1, SRA1, SRI, SRL, SRM, SRP14, SRSF2, SSB, SSNA1, SSR2, SSR4, ST3GAL5, STIP1, STRAP, STX10, SULT1A2, SUMF2, SUMO1, SUMO3, SUN2, SUOX, SUPT4H1, SURF1, SURF4, SWSAP1, SYF2, SYN3, SYNC, SYT2, TACC2, TAF6L, TAF7, TALDO1, TAX1BP3, TC2N, TCAP, TCEAL1, TCEAL3, TCEAL9, TCF24, TCF7, TCP1, TECRL, TGFB1I1, THAP7, TICAM1, TIGAR, TIMCC, TIMM13, TIMM17A, TIMM44, TIMM8B, TIMP1, TIMP3, TINCR, TINF2, TKT, TLE2, TMA7, TMC4, TMED1, TMED2, TMED9, TMEM100, TMEM120A, TMEM138, TMEM147, TMEM167B, TMEM179B, TMEM192, TMEM208, TMEM223, TMEM258, TMEM266, TMEM51, TMEM60, TMEM9B, TMSB4X, TMX1, TNFAIP6, TNFRSF1A, TNNT2, TOB1, TOB2, TOM1, TPBG, TPGS1, TPI1, TPM2, TRABD, TRDN, TRIM29, TRIM47, TRIM54, TRIM63, TRIP10, TRIR, TRMT10C, TRMT112, TRPM3, TSKU, TSSC4, TTN, TUBA1B, TUBB4B, TUBG1, TUFM, TXNDC9, TXNRD1, UBA52, UBL5, UBQLN2, UBTD1, UBXN1, UBXN11, UFC1, ULK3, UPP1, UQCR10, UQCRB, UQCRC1, UQCRFS1, UQCRH, UQCRQ, URM1, UROD, USF1, USHBP1, USP39, USP5, UTP11, UXT, VASP, VCP, VDAC2, VEGFD, VMA12, VWC2, WDR45, WDR77, XBP1, XIRP1, XIRP2, XKR4, YIF1A, YIPF2, ZBTB6, ZC3H12A, ZFAND2B, ZFP36, ZFTRAF1, ZNF16, ZNF22, ZNF281, ZNF385A, ZNF385B, ZNF428, ZNF593, ZNF622, ZNF668, ZNF7, ZNF778, ZNF830, ZNF90, ZYX

Column: NIHMS1835045-supplement-Supp_table_20_3.xlsx-control_RBM20-Gene
Genes (711): A4GALT, ABT1, ACE2, ACP2, ACTB, ACTC1, ACTG1, ACTN1, ACTN2, ACVRL1, ADA, ADAMTS19, ADCY5, ADH1B, ADI1, ADIRF, ADM, ADPRHL1, AGBL1, AGBL5, AGPAT2, AIFM2, AK6, AKAP6, AKR1C1, ALG3, ANAPC15, ANGPTL2, ANKRD2, ANKRD33B, ANO5, AP2S1, AP5Z1, APLNR, APOBEC2, APOD, APOE, AQP7, ARHGAP29, ARL4D, ART3, ASPSCR1, ATP5F1D, ATP5F1E, ATP5IF1, ATP5MC2, ATP5MC3, ATP5MG, ATP5MK, ATP5PF, ATP6V0D1, ATP6V1F, ATP6V1G1, AURKAIP1, B2M, BAHCC1, BANK1, BAX, BBLN, BCL2L1, BHLHE40, BICDL1, BIN1, BIN3, BLVRB, BMPER, BMX, BOLA3, BRIX1, BSG, C3, C7, C8orf34, CACNA2D3, CACNB2, CALHM2, CAMK1, CAPZB, CARHSP1, CATSPERB, CAVIN1, CBFA2T3, CCBE1, CCDC107, CCDC141, CCDC200, CCDC47, CCL11, CCL2, CD248, CD36, CDC42EP1, CDC42EP2, CDC42EP4, CDH18, CDK18, CDON, CERS3, CES2, CFL1, CHCHD10, CHCHD5, CHL1, CHRDL2, CHRM2, CKM, CKMT2, CLEC12A, CLIC5, CLTB, CMTM7, CNPPD1, CNTN3, COA3, COL15A1, COL6A1, COL6A2, COPS6, COPS9, COQ10A, COX4I1, COX5A, COX5B, COX6A2, COX6B1, COX6C, COX7A1, COX7A2, COX7C, COXFA4, CPVL, CRYAB, CSF1, CSRP1, CSRP3, CTNNA3, CTNNBIP1, CTSC, CXCL1, CXCL12, CYB561A3, CYB5R1, CYC1, CYCS, CYFIP2, CYGB, CYSLTR2, DAP, DAZAP2, DBI, DDIT3, DDOST, DDX20, DEGS1, DEPTOR, DES, DGKI, DLK1, DNAAF2, DNAJB1, DNAJC8, DNPEP, DOCK2, DPP10, DPP6, DPY19L2, DTNA, EEF1D, EFNA5, EHD2, EIF2B4, EIF4A1, ELANE, EMC6, EMILIN1, EMP3, EPHA6, EPHX1, ERBB4, ESRRA, ETS1, EVA1A, F3, FABP3, FADS1, FAIM2, FAM184A, FASN, FBLIM1, FBXL15, FBXO40, FGF10, FGF12, FGFR4, FHOD3, FITM2, FLNB, FLNC, FLYWCH2, FMNL1, FRMD6, FSHR, FTH1, FTL, G0S2, G6PC3, G6PD, GCNT2, GDE1, GFRA1, GGT5, GJA1, GLOD4, GNAO1, GOT1, GPAT3, GPC5, GPR156, GPRC5A, GPX3, GRID2, GRINA, GSTP1, GTF2F1, GTF2IRD1, GTF2IRD2B, GYPC, H1-0, HACD1, HDAC1, HDAC9, HES1, HIC1, HMBS, HOOK2, HSD11B1, HSD17B10, HSPA1B, HSPB3, HSPB7, HTATIP2, ID2, IDH2, IDH3B, IFIT3, IFITM2, IFRD2, IGDCC4, IGFBP4, IL18R1, IMP3, INSYN2B, IRAK2, IRF1, IRF2BPL, IRGM, IRX3, ISG15, ISYNA1, ITGA7, ITPRID1, JPH2, JTB, JUP, KANK2, KANK3, KAZN, KBTBD4, KCNE4, KCNMB1, KCNQ1, KCTD10, KIAA1671, KIF26B, KLHL31, LAMC2, LAMTOR1, LAMTOR4, LAMTOR5, LARP6, LDB3, LDHA, LDLR, LGALS1, LINGO2, LIPA, LMOD2, LMOD3, LRCH4, LRGUK, LRP4, LRRC2, LRRC39, LRRTM3, LSAMP, LSM10, LSP1, LYSMD2, MAD2L2, MANSC1, MAOA, MAP3K19, MAPK4, MARCKSL1, MCFD2, MCRIP2, MCTP2, ME1, MED22, MED29, MED31, MGAT2, MGST1, MIDN, MLIP, MLX, MOB3A, MOCS1, MPG, MPP7, MRGPRF, MROH2B, MRPL14, MRPL34, MRPL51, MRPS10, MRPS18B, MRPS7, MSC, MT-ATP6, MT-CO1, MT-CO2, MT-CO3, MT-CYB, MT-ND1, MT-ND2, MT-ND3, MT-ND4, MT-ND4L, MT-ND5, MT-ND6, MT1M, MT1X, MTSS2, MTUS2, MYBPC3, MYDGF, MYH13, MYH4, MYH6, MYH7, MYL3, MYL6, MYL9, MYO18B, MYOCD, MYOM2, MYOM3, MYRFL, NABP1, NAPRT, NCBP2AS2, NDRG2, NDRG4, NDUFA1, NDUFA3, NDUFA6, NDUFAF3, NDUFB3, NDUFB4, NDUFB6, NDUFB9, NDUFC1, NDUFS3, NDUFS6, NDUFS7, NEBL, NELFE, NEU1, NEURL1, NEURL1B, NFU1, NFYB, NHERF2, NID2, NIM1K, NLGN1, NLRC4, NMNAT2, NMRK2, NOB1, NOP10, NOP16, NOSIP, NOTCH1, NOTCH3, NOVA1, NPC2, NPPC, NQO1, NR1H3, NRAP, NTRK2, NUAK1, NUPR1, OAF, OAZ2, OOEP, ORMDL2, OSTM1, OTUB1, OXA1L, PAM16, PCBP1, PCBP3, PCDH18, PCDH7, PDE10A, PDE1C, PDGFRB, PECAM1, PFDN2, PFKFB2, PFN1, PGD, PGF, PGM5, PHGDH, PIAS4, PIK3C2B, PIP4K2C, PIP4P1, PIP5K1B, PIR, PKM, PKP2, PLAC9, PLAG1, PLAU, PLAUR, PLCXD3, PLEKHG3, PLEKHG6, PLN, PLP2, PLPP7, PLXND1, PMVK, PNRC1, POLA2, POLD2, POLR2C, POLR2K, POLR2L, POPDC2, POR, POU2F3, PPARG, PPARGC1B, PPL, PPP1CA, PPP1R3C, PPP1R7, PPP4C, PRICKLE1, PRICKLE3, PRKAA1, PRR13, PRXL2C, PSMA4, PSMB3, PSMB5, PSMC5, PTGES2, PTGIR, PTGIS, PTMA, PTP4A3, PTPA, R3HDML, RAB11FIP4, RAB13, RAD23A, RALYL, RAMP1, RARRES1, RASD1, RBM20, RBM8A, RBP1, RBX1, RCN1, REEP1, RET, RGMA, RGR, RGS6, RGS9, RHBDD2, RHBDD3, RIC3, RIPOR3, RNF212B, RNF24, RPL13A, RPL15, RPL18, RPL19, RPL21, RPL23, RPL23A, RPL27, RPL27A, RPL29, RPL31, RPL34, RPL35, RPL35A, RPL37A, RPL38, RPL4, RPL6, RPL7, RPLP0, RPLP1, RPLP2, RPS14, RPS15, RPS15A, RPS16, RPS17, RPS18, RPS19, RPS2, RPS20, RPS23, RPS25, RPS27, RPS27A, RPS28, RPS4X, RPS5, RPS6, RPS7, RPSA, RSL1D1, RTRAF, RXRG, RYR2, S100A4, S100A6, S1PR3, SAT2, SCAMP3, SCARA5, SCN5A, SDAD1, SDC3, SEC61B, SELENBP1, SELENOK, SELENOM, SELENOS, SELENOT, SEMA4B, SEPTIN9, SERPINE3, SF3A2, SF3B6, SH3BGRL3, SH3PXD2A, SH3PXD2B, SH3RF2, SHANK2, SHISA5, SHKBP1, SHMT1, SLC16A12, SLC19A3, SLC1A2, SLC25A4, SLC25A6, SLC2A3, SLC2A6, SLC35B2, SLC35F1, SLC35F2, SLC38A4, SLC39A7, SLC4A3, SLC5A9, SLC6A6, SLC7A1, SLC7A6, SLCO2B1, SMDT1, SMG6, SMYD1, SNAI2, SNAP47, SNRPD2, SNRPG, SNTG1, SNU13, SOCS1, SORBS2, SOX9, SPARCL1, SPDYE1, SPDYE2, SPDYE2B, SPHKAP, SPNS1, SQSTM1, SRA1, SRL, SRPX, SSR2, ST3GAL2, ST3GAL5, STARD8, STIP1, STK40, STUM, SURF4, SYNPO, SYT2, TACC2, TAF6L, TAX1BP3, TCAP, TCF24, TECRL, TENM2, TENM3, TGFB1I1, TGM2, TICAM1, TIMM17B, TIMM29, TINAGL1, TLE2, TLNRD1, TM4SF1, TMA7, TMED1, TMEM138, TMEM150C, TMEM176A, TMEM208, TMEM258, TMEM51, TMEM60, TMSB4X, TMUB1, TMX1, TNFRSF19, TNFRSF1A, TNFSF14, TNNC1, TNNT2, TOX2, TPI1, TPM2, TRAM2, TRDN, TRIM29, TRIM47, TRIM54, TRIM62, TRMT10A, TRMT112, TSPAN11, TTN, TUBA1B, TUBG1, TUFM, TWIST2, TXNRD1, UBA52, UBL4A, UBL5, UBTD1, UPP1, UQCR10, UQCRB, UQCRFS1, UQCRH, UQCRQ, UROD, USP39, UTP11, VASN, VASP, VEZF1, VMA12, VWC2, WDR1, WDR45, XIRP1, XIRP2, YARS1, YIPF2, ZDHHC9, ZFAND2B, ZFTA, ZNF22, ZNF385A, ZNF668, ZNF90, ZYX

Column: NIHMS1835045-supplement-Supp_table_20_3.xlsx-control_TTN-Gene
Genes (1180): A4GALT, AAGAB, ABCF1, ABCF3, ABT1, ACADVL, ACE2, ACKR3, ACP2, ACSBG2, ACTB, ACTG1, ACTN1, ACVRL1, ADA, ADAM22, ADAMTS17, ADAMTS19, ADAMTS4, ADAMTSL2, ADARB1, ADCY5, ADGRE5, ADH1B, ADIRF, ADM, ADRM1, AGBL1, AGBL5, AGPAT2, AIFM2, AKR1B1, AKR1C1, AKR1C3, ALG3, ALKBH2, AMPD2, ANAPC13, ANAPC15, ANGPTL1, ANGPTL2, ANKRD33B, ANKRD55, AP1S1, AP2S1, APLNR, APOD, APOE, APOL1, APOL3, APOL6, APOO, APRT, AQP7, ARAF, ARF4, ARF5, ARFIP2, ARG2, ARHGAP29, ARHGDIA, ARHGEF3, ARID3A, ARL16, ARL4D, ARLN, ARPC1B, ARPC5, ARPC5L, ARSB, ASB6, ASIC2, ASS1, ATF4, ATP1A2, ATP1B3, ATP2C2, ATP5F1D, ATP5F1E, ATP5MC1, ATP5ME, ATP5MG, ATP5MK, ATP6AP2, ATP6V0D1, ATP6V1F, ATP6V1G1, ATXN7L3, AUP1, AURKAIP1, B2M, B4GALT3, BAHCC1, BAMBI, BANK1, BAX, BBLN, BCAR3, BCL3, BGN, BHLHE40, BICDL1, BIN1, BIN3, BLVRB, BMPER, BMX, BOLA3, BPGM, BRIX1, BRK1, BRMS1, BSG, BTF3, BTG1, BZW1, BZW2, C11orf96, C12orf57, C14orf180, C17orf58, C1GALT1, C1R, C1S, C1orf122, C3, C7, C8orf33, CACNB1, CACNB2, CALHM2, CALU, CAMK2G, CARD19, CARHSP1, CATSPERB, CAVIN1, CAVIN3, CBFA2T3, CBX6, CCBE1, CCDC107, CCDC178, CCDC85B, CCL11, CCL2, CCN1, CCT5, CD151, CD248, CD2BP2, CD38, CD63, CDC37, CDC42EP1, CDC42EP2, CDC42EP4, CDH18, CDH23, CDK18, CDK2, CDKN3, CDO1, CDON, CDSN, CEACAM19, CEBPB, CEBPD, CENPX, CERS2, CERS3, CFAP97, CFD, CFL1, CHCHD5, CHL1, CHMP2A, CHPF2, CHRD, CHRDL2, CHRM2, CHST11, CHSY1, CILP, CIMAP1B, CKAP4, CLEC12A, CLIC1, CLNK, CLP1, CLPP, CLTB, CNP, CNTN3, CNTN5, COA3, COASY, COCH, COL6A1, COL6A2, COPS6, COPS8, COPS9, COQ10A, COQ10B, CORO1B, COX7A1, COX7C, COXFA4L2, CRIP2, CSDC2, CSF1, CSMD1, CSRP1, CST3, CSTB, CSTF2T, CTSC, CTSL, CUTA, CWC25, CXCL1, CXCL12, CYB561A3, CYB5R1, CYC1, CYGB, CYP4Z1, DAD1, DAP, DAZAP2, DBI, DCC, DDAH2, DDIT3, DDOST, DDX20, DDX39A, DEGS1, DEPTOR, DGKG, DHPS, DHRS7, DLK1, DNAAF2, DNAJB11, DNAJB2, DNMT1, DNPEP, DNPH1, DOCK2, DPAGT1, DPF3, DPM2, DPM3, DPP10, DPP7, DRAP1, DRC2, DUSP1, DXO, ECM1, EDF1, EDNRB, EEF1A1, EEF1B2, EEF2, EFCAB3, EFNA1, EHD1, EHD2, EID1, EIF1, EIF1AX, EIF4A1, EIF5A, ELANE, ELOB, ELOVL1, EMC6, EMC7, EMD, EMILIN1, EML3, EMP3, ENG, ENO1, EPHB1, EPHB6, EPHX1, EPS8L2, ERH, ERP29, ESRRA, ESRRB, ETS1, EVA1A, F2RL1, FABP4, FABP5, FADS1, FADS2, FADS3, FAIM2, FAM107A, FAM184A, FAM227B, FAM50A, FASN, FAU, FBLIM1, FBLN1, FBLN2, FBXL15, FBXL18, FBXO44, FBXW5, FGF10, FGF7, FGFR4, FHL3, FHOD1, FKBP2, FLNB, FLNC, FLOT1, FLT3, FMNL1, FRMD3, FTH1, FTL, FTSJ3, FUCA2, FUOM, FXYD5, FYRD1, G0S2, G6PD, GADD45B, GADD45G, GADD45GIP1, GAPDH, GAS1, GAS6, GBE1, GBP1, GCNT2, GFER, GGT5, GLIS2, GLOD4, GMPPB, GNAO1, GON7, GPATCH4, GPC5, GPRC5A, GPS2, GPX3, GPX4, GPX8, GRAMD1B, GRID1, GRID2, GRIK1, GRIN3A, GRINA, GRM7, GSE1, GSR, GSS, GSTK1, GSTM4, GSTP1, GTF2F1, GTF2IRD1, GYPC, H1-0, H1-2, H2AC6, H2AJ, H2AZ1, H3-3B, HACL2, HDAC1, HES1, HEXIM1, HIC1, HINT2, HLA-A, HLA-B, HLA-C, HLA-E, HMBS, HMG20B, HNRNPA0, HNRNPA1, HNRNPAB, HNRNPH2, HOOK2, HSD17B10, HSP90AB1, HSPA13, HSPA1A, HSPA1B, HSPB1, HSPB3, HSPB6, HSPB7, HTATIP2, HYAL2, ICAM1, ID1, ID2, ID3, IDH3B, IDI1, IER2, IER3, IER5L, IFIT3, IFITM2, IFITM3, IFRD2, IGDCC4, IGFBP4, IL18R1, IL32, IL34, ILF2, IMP3, IMP4, INO80D, INSRR, INSYN2B, IRAK2, IRF1, IRF2BPL, IRX3, ISG15, ISG20, ISG20L2, ISOC1, ISYNA1, ITGA7, ITPRID1, JAGN1, JMJD6, JPT1, JTB, JUNB, JUP, KANK2, KANK3, KAZN, KBTBD4, KCND3, KCNE4, KCNH1, KCNMB1, KCNMB3, KCNQ1, KDELR3, KIAA0930, KIFC3, KLF10, KLHL25, KLHL31, KLHL5, KNG1, KPNA2, KRT10, LAMA4, LAMC2, LAMTOR1, LAMTOR4, LAMTOR5, LAPTM4A, LARP6, LCNL1, LDHA, LDLR, LGALS1, LGALS2, LHFPL4, LMAN2, LMF2, LMNA, LRCH4, LRGUK, LRP1, LRP4, LRRC23, LRRC59, LRRC8B, LRRTM3, LSAMP, LSM10, LSM2, LSM4, LSP1, LTBR, LY6E, LYSMD2, LYSMD3, MAD2L1BP, MAGED2, MANF, MAOA, MAP1LC3A, MAP3K19, MAP7D1, MAPK3, MAPK4, MAPK7, MARCHF3, MARCKSL1, MAT2A, MCFD2, MCRIP2, MCRS1, MEDAG, MELTF, MFAP2, MGAT2, MGP, MGST1, MID1IP1, MIDN, MIEN1, MKRN3, MLF2, MLST8, MLX, MMP14, MMP2, MOB3A, MOB4, MPDU1, MPG, MPP7, MRGPRF, MROH2B, MRPL14, MRPL27, MRPL28, MRPS10, MRPS12, MRPS21, MRPS26, MRPS34, MRTO4, MS4A13, MSC, MSMO1, MT-ATP6, MT-CO1, MT-CO2, MT-CO3, MT-CYB, MT-ND1, MT-ND2, MT-ND3, MT-ND4, MT-ND5, MT-ND6, MT1E, MT1M, MT1X, MT2A, MTCH1, MTHFD1L, MTSS2, MTX1, MUS81, MVP, MYBPC3, MYC, MYDGF, MYH13, MYH14, MYH4, MYH6, MYL6, MYL9, MYOCD, MYRFL, NAB2, NABP1, NACA, NAMPT, NAPRT, NARS1, NAT9, NBL1, NCKAP5L, NDRG2, NDRG4, NDUFA1, NDUFA2, NDUFAF3, NDUFAF8, NDUFB1, NDUFS3, NDUFS5, NDUFS6, NDUFS7, NDUFS8, NEBL, NECAB3, NECTIN2, NELFE, NEU1, NEURL1B, NFATC4, NFKB2, NFYB, NGF, NGFR, NHERF2, NID2, NINJ1, NKAPL, NLRC4, NMNAT2, NMRK2, NOCT, NOMO2, NOP10, NOTCH1, NOTCH3, NOVA1, NPC2, NPPC, NQO1, NR4A1, NR4A3, NRBF2, NRP1, NRXN1, NTRK2, NUAK1, NUPR1, NXT1, OAF, OAZ2, OCEL1, ODAD3, OLFM2, OLFML3, OOEP, OPA3, ORMDL2, OSMR, OSR2, OST4, OSTC, OSTM1, OTUB1, P4HB, PALMD, PAM16, PAMR1, PANX1, PAPPA2, PAXX, PBDC1, PCBP1, PCDH7, PCOLCE, PDE10A, PDE1C, PDGFRB, PDHB, PEA15, PECAM1, PEX16, PEX39, PFDN2, PFDN5, PFDN6, PFN1, PGCKA1, PGD, PGF, PGRMC1, PHB2, PHETA2, PHF5A, PHGDH, PHKG2, PIAS4, PIGH, PIGT, PIK3C2B, PIM1, PIP4K2C, PIP4P1, PIP5K1B, PIR, PKDCC, PKM, PKP2, PLA2G2A, PLAC9, PLAG1, PLAU, PLAUR, PLCD3, PLCXD3, PLEKHA4, PLEKHG3, PLEKHG6, PLEKHJ1, PLET1, PLIN2, PLIN3, PLIN5, PLK3, PLN, PLP2, PLPBP, PLPP1, PLPPR2, PLTP, PLXND1, PMVK, PNRC1, PNRC2, POFUT4, POLA2, POLD2, POLE3, POLR2G, POLR2J, POLR2K, POLR2L, POLR2M, POR, POU2F3, POU5F1, PPARG, PPARGC1B, PPFIA3, PPIB, PPL, PPP1CA, PPP1R18, PPP1R3C, PPP4C, PRB2, PRDX1, PRDX4, PREB, PRELID1, PRICKLE1, PRR13, PRXL2C, PSAP, PSMA4, PSMA7, PSMB3, PSMB4, PSMB5, PSMB6, PSMC3, PSMC4, PSMC5, PSMD2, PSME1, PSME2, PTGES2, PTGFR, PTGIR, PTGIS, PTH1R, PTMA, PTMS, PTP4A3, PTPRD, PTPRO, PTPRS, PYURF, R3HDM4, RAB11B, RAB13, RAB26, RAB29, RAB34, RAB3IL1, RAB5IF, RABAC1, RABGGTB, RACK1, RAMP1, RAN, RANGRF, RARA, RARRES1, RARRES2, RASD1, RASSF9, RBM8A, RBP1, RCC1, RCN1, RELB, RERG, RET, RFK, RGMA, RGR, RGS7, RHBDD2, RHBDD3, RHOC, RHOT2, RIC3, RIPOR2, RIPOR3, RNF122, RNF181, RNF187, RNF212B, RNF24, RNF5, ROMO1, RPL10, RPL10A, RPL11, RPL12, RPL13, RPL13A, RPL14, RPL15, RPL18, RPL19, RPL21, RPL22L1, RPL23, RPL23A, RPL27, RPL27A, RPL28, RPL29, RPL3, RPL31, RPL32, RPL34, RPL35, RPL35A, RPL36, RPL36AL, RPL37A, RPL38, RPL4, RPL41, RPL6, RPL7, RPL7A, RPL8, RPLP0, RPLP1, RPLP2, RPP25L, RPS11, RPS12, RPS13, RPS14, RPS15, RPS15A, RPS16, RPS17, RPS18, RPS19, RPS19BP1, RPS2, RPS20, RPS23, RPS24, RPS25, RPS26, RPS27, RPS27A, RPS28, RPS29, RPS3, RPS4X, RPS5, RPS6, RPS7, RPS8, RPS9, RPSA, RRAGA, RTL8A, RUVBL1, S100A10, S100A11, S100A16, S100A4, S100A6, S1PR3, SAMSN1, SAT2, SATL1, SCAMP2, SCAND1, SCARA5, SCN5A, SDC3, SDC4, SDF2, SDF2L1, SDF4, SEC61A1, SEC61B, SELENBP1, SELENOK, SELENOM, SELENOS, SEMA4B, SEMA4C, SEPHS2, SEPTIN9, SERF2, SERHL2, SERPINE3, SERPINF1, SERPING1, SERPINH1, SERTAD3, SET, SH2D2A, SH3BGRL3, SH3BP2, SH3GL2, SH3RF2, SHISA5, SHKBP1, SHMT2, SIGIRR, SIGMAR1, SIRPA, SIRT6, SIVA1, SKP1, SLC14A2, SLC19A3, SLC1A2, SLC22A23, SLC22A3, SLC24A3, SLC25A20, SLC25A5, SLC25A6, SLC26A2, SLC2A3, SLC2A6, SLC31A1, SLC35A2, SLC35B2, SLC35F2, SLC35F4, SLC38A4, SLC39A7, SLC47A1, SLC4A3, SLC51A, SLC52A2, SLC5A9, SLC7A1, SLC7A5, SLC7A6, SLC7A6OS, SLCO2B1, SLCO5A1, SMG6, SMIM15, SMIM35, SMYD1, SNAI2, SNAPIN, SNRPB2, SNRPD2, SNRPG, SNTG1, SNTG2, SNU13, SOCS1, SOCS3, SOX9, SPARCL1, SPDYE1, SPDYE2, SPDYE5, SPOCK3, SPRTN, SPSB2, SQSTM1, SRA1, SREBF1, SRGN, SRL, SRM, SRP14, SRPX, SSNA1, SSR2, SSR4, ST3GAL1, ST3GAL4, ST3GAL5, STAT3, STEAP4, STING1, STIP1, STK10, STK40, STT3A, STUM, STX4, SUMO3, SURF4, SYN3, SYNE3, SYT2, SYVN1, TACC2, TAF6L, TAGLN2, TAX1BP3, TBX2, TBX20, TCEAL1, TCEAL9, TCF24, TCIRG1, TFRC, TGFB1I1, TGM2, THAP7, THBS2, THOC6, TICAM1, TIGAR, TIMCC, TIMM17B, TIMM44, TIMM8B, TIMP1, TIMP3, TINAGL1, TIPE1, TKT, TLE2, TLL1, TLNRD1, TM4SF1, TMA7, TMED1, TMED2, TMED3, TMED9, TMEM100, TMEM138, TMEM147, TMEM150C, TMEM160, TMEM176A, TMEM176B, TMEM18, TMEM208, TMEM214, TMEM258, TMEM33, TMEM45A, TMEM51, TMEM60, TMEM70, TMEM9B, TMSB10, TMSB4X, TMUB1, TMX1, TNFAIP2, TNFAIP6, TNFRSF12A, TNFRSF19, TNFRSF1A, TNFRSF1B, TNFSF14, TNIP2, TOB1, TOE1, TOM1, TOMM40, TP53I11, TP53RK, TPBG, TPI1, TPM2, TPM4, TPMT, TPTE2, TRAF7, TRAPPC1, TRIM29, TRIM47, TRIM62, TRIP10, TRMT112, TRMT6, TRPM3, TRPT1, TSPAN11, TSPAN18, TUBA1B, TUBB, TUFM, TXNDC17, TXNRD1, TYMP, U2AF2, UBA52, UBL5, UBQLN2, UBTD1, UBXN1, UBXN11, UCK1, UFC1, ULK3, UPP1, UQCC3, UQCR10, UQCRB, UQCRFS1, UQCRQ, URM1, UROD, USP39, USP5, USP50, UTP11, UXT, VASN, VASP, VCP, VEGFD, VMA12, VPS4A, VSIR, VWA1, VWC2L, WDR1, WDR45, WDR77, XBP1, YARS1, YIF1A, YKT6, ZC3H12A, ZDHHC9, ZFAND2B, ZFP36, ZFP36L1, ZFPL1, ZFTA, ZNF219, ZNF331, ZNF385A, ZNF589, ZNF593, ZNF622, ZNF668, ZNF703, ZNF778, ZNF90, ZYX

Column: NIHMS1835045-supplement-Supp_table_6Supp_table.xlsx-Sheet1-vCM1_0_gene_symbol
Caption: described (vCM1.0-5; (4)) and four new cardiomyocyte states: vCM1.1, 1.2, 1.3, 3.1 (Fig. 2A-B, **Table S6**)
Genes (90): ABHD18, ACACB, ACOT11, ADCY5, ADGRL2, ARHGAP24, ARL15, ATRNL1, B4GALNT3, C14orf180, C1orf21, CACNB2, CCDC141, CDH13, CHRM2, COL23A1, CRADD, CTNNA3, CTNND2, DAPK2, DDX17, DGKG, DLC1, DPF3, ESRRG, EXT1, FBN2, FBXL7, FGF12, FHL2, FHOD3, FSTL1, GABRB1, GALNT17, GARNL3, GPD1L, GRAMD1B, KBTBD12, KIF13A, LCLAT1, LDLRAD4, LHFPL6, LIMCH1, MEIS2, MITF, MLIP, MMP23B, MYLK3, MYOCD, MYOM2, NAALADL2, NAV1, NCEH1, NDRG4, NEBL, NLGN1, NRP1, PATJ, PCDH7, PCNT, PDE1C, PDZD2, PIK3R1, PITPNB, PKP2, PLCXD3, PLEKHA2, PLEKHA7, PPM1K, PRKAA2, PRR16, PTP4A3, RAP1GAP2, RERE, RNF150, RUNX1T1, SEMA5A, SLC8A1, SORBS2, SPHKAP, TBX5, THRB, THSD4, TNRC6A, TNRC6B, TRPM7, VPS8, WNK2, WNT9A, ZNF638

Column: NIHMS1835045-supplement-Supp_table_6Supp_table.xlsx-Sheet1-vCM1_1_gene_symbol
Caption: described (vCM1.0-5; (4)) and four new cardiomyocyte states: vCM1.1, 1.2, 1.3, 3.1 (Fig. 2A-B, **Table S6**)
Genes (97): ABHD2, ABLIM1, ACO2, ACOT11, ACTA1, ACTC1, ACTN2, ACTN4, AKAP13, ALPK3, ARHGEF10L, ARIH1, ASH1L, C1orf21, CASZ1, CDC42BPA, CDIN1, CRTC3, CSDC2, CTNNA3, DAPK2, EPS15L1, ESRRG, ETFA, FAF1, HERC1, HIF3A, HOOK2, HSPG2, IGF1R, INSR, KANSL1, KIF1B, LARGE1, LDB3, MACF1, MAGI1, MAP4, MB, MEF2A, MEIS2, MICAL3, MPP3, MSI2, MT-CO1, MT-CO3, MYH9, MYO18B, MYO9A, MYOCD, MYOM3, NAV1, NF1, NFIA, NFIC, NIBAN1, OBSCN, PARVB, PATJ, PDE4DIP, PDE8A, PEAK1, PIAS1, PPARA, PPP1R12B, PTPN14, PTPRG, RABGAP1L, RASAL2, RBM20, RERE, ROR1, RORA, RYR2, SCAPER, SLCO3A1, SORBS1, SRL, SSH2, SVIL, TACC2, TCF12, THRAP3, THSD4, TJP1, TNNI3, TNNT2, TNRC6B, TNRC6C, TOM1L2, TPM1, TRPM7, TTC28, VCL, VPS13D, XPR1, ZNF106

Column: NIHMS1835045-supplement-Supp_table_6Supp_table.xlsx-Sheet1-vCM1_2_gene_symbol
Caption: described (vCM1.0-5; (4)) and four new cardiomyocyte states: vCM1.1, 1.2, 1.3, 3.1 (Fig. 2A-B, **Table S6**)
Genes (91): ABHD18, ACSS3, ADGRL3, AFF1, AKAP6, ANK2, ANKRD17, ARFGEF1, ARHGAP10, ARHGAP24, ATP8A1, CAMK2D, CBR4, CCSER1, CDH2, CLCN3, CTNND2, DDX60L, DIAPH2, DLC1, DMD, DTNA, ETFDH, EXT1, FBXL7, FHOD3, FILIP1, FNIP2, FOCAD, FRYL, GAB1, GABRB1, GPAT3, GREB1L, IGFBP7, INPP4B, JAK2, KANK1, LDLRAD4, LIMCH1, LMO7, LRBA, MTFR1, MYOM1, MYOM2, MYOZ2, NCOA2, NEK1, NFIB, NNT, NR3C2, PALLD, PAM, PCDH7, PCDH9, PDE7A, PDLIM5, PDZD2, PPA2, PPARGC1A, PPM1K, PTPRM, PXDNL, RAPGEF2, RBPMS, RICTOR, RNF150, SAMD12, SEC31A, SH3D19, SHROOM3, SLC1A3, SLC4A4, SORBS2, STOX2, SYNPO2, TBC1D1, TBC1D4, TBCK, TECRL, TMEM131L, TMEM164, TMEM71, TRIO, UBE2D3, USO1, USP53, WDFY3, ZFPM2, ZNF407, ZNF827

Column: NIHMS1835045-supplement-Supp_table_6Supp_table.xlsx-Sheet1-vCM1_3_gene_symbol
Caption: described (vCM1.0-5; (4)) and four new cardiomyocyte states: vCM1.1, 1.2, 1.3, 3.1 (Fig. 2A-B, **Table S6**)
Genes (71): ACSS3, AGBL4, ANO6, ANTXR1, APBB2, BMPR1B, CADPS, CADPS2, CARMIL1, CMSS1, COL19A1, COX17, CPNE8, CPVL, CTNND2, DOCK4, ERC2, EXOC6, EYS, FILIP1L, GPC5, GREB1L, GRIK2, GRIP1, HDAC9, HS6ST3, HTR4, INPP4B, ITPR1, KATNAL2, KCNJ3, KCNMB2, KLRD1, L3MBTL4, LRMDA, LRRC7, MARCHF11, MID1, MKLN1, MMP2, MYH6, MYL4, NAV3, NEB, NFE2L3, NFXL1, NKAIN2, NNMT, NUBPL, PCDH9, PDGFD, PDLIM5, PHACTR1, PLCB1, PPM1E, PRICKLE1, PROS1, PXDNL, RNF216, RTN4, SAMD12, SLC1A3, SLCO1C1, SOX5, SYT2, TECRL, TMEM178B, TPD52L1, TPM3, TRIQK, TXK

Column: NIHMS1835045-supplement-Supp_table_6Supp_table.xlsx-Sheet1-vCM2_gene_symbol
Caption: described (vCM1.0-5; (4)) and four new cardiomyocyte states: vCM1.1, 1.2, 1.3, 3.1 (Fig. 2A-B, **Table S6**)
Genes (80): ABLIM1, ACACB, ADGRL2, AGBL4, AQP7, ART3, ASB15, ATP2A2, AUTS2, CACNA1C, CACNA2D3, CACNB2, CBLB, CCDC141, CCDC146, CD36, CDH13, CHST9, CNTNAP3B, CORIN, CPNE5, CSGALNACT1, DCP1B, DECR1, DNAH11, DPYD, EDA, ENOX1, ERBB4, FGF12, FHL2, FYB2, GAREM1, GPC5, GRXCR2, HMGN3, IL1RAPL1, KANK1, KLHL7, LRMDA, LRRC2, LRRC39, MACROD2, MLIP, MTUS2, MYLK3, NALCN, NCALD, NEK10, NFXL1, NUDT4, PCSK6, PDE3A, PDE7B, PDZRN3, PHACTR1, PLCL2, PLCXD3, PPP1R12B, PRELID2, PSD3, PTPRK, RALYL, RBFOX1, RGS6, RYR2, SCAPER, SGCD, SH3RF2, SLC16A7, SMYD3, SPHKAP, STXBP6, TBX20, TGFBR2, TMEM178B, TMEM65, TOGARAM2, WWOX, ZNF521

Column: NIHMS1835045-supplement-Supp_table_6Supp_table.xlsx-Sheet1-vCM3_0_gene_symbol
Caption: described (vCM1.0-5; (4)) and four new cardiomyocyte states: vCM1.1, 1.2, 1.3, 3.1 (Fig. 2A-B, **Table S6**)
Genes (89): ACTA1, ACTN2, ACTN4, ADAM19, ANKRD1, ANKRD2, AOPEP, ASB18, ATP13A3, ATP2B4, ATP6V1F, BCL2, BDNF, CACNA2D1, CALD1, CCN1, CFL2, CNN1, CREB5, CSRP3, CUX1, CYP2J2, DAPK3, DCBLD2, DDX60L, DES, DLG1, DMD, DNAAF3, EIF2AK3, ENAH, EXOC6B, FHL1, FLNB, FLNC, FRY, GBE1, GPA33, HIPK2, IGF1R, INPP4B, INSR, ITGB1, JAK2, KCP, LAMA2, LARGE1, LPL, MAP4, MAPRE2, MFGE8, MYH9, MYL12A, MYL2, MYO18B, MYPN, NEXN, NPPB, NRAP, OBSCN, OTUD1, PALLD, PCDH9, PDE10A, PDE4DIP, PDLIM3, PLCE1, PTPN14, PXYLP1, RICTOR, ROR1, RRAS2, SH3BGR, SH3D19, SLMAP, SORT1, SSBP2, ST3GAL6, STK38L, SVIL, TNFRSF12A, TPM3, TXNRD1, UGP2, VCL, XIRP1, XIRP2, XPR1, ZDHHC14

Column: NIHMS1835045-supplement-Supp_table_6Supp_table.xlsx-Sheet1-vCM3_1_gene_symbol
Caption: described (vCM1.0-5; (4)) and four new cardiomyocyte states: vCM1.1, 1.2, 1.3, 3.1 (Fig. 2A-B, **Table S6**)
Genes (93): ABHD2, ABRA, ACADVL, ACTB, ACTC1, ACTG1, ACTN2, ACTN4, AFF4, AKAP13, ANKRD1, AREG, ARHGEF12, ARID5B, ASAH1, ATF3, ATP2A2, B4GALT1, BTG2, BZW2, C3orf52, CCN1, CDIN1, CKM, CNN1, CRYAB, CSRP3, DUSP1, EGLN3, EIF1, ELL2, FABP3, FBXW7, FHL1, FOS, FOSL2, GABARAPL1, GADD45B, GPA33, GPAT3, GRXCR2, HSPA1A, HSPB1, HSPB7, HSPB8, IFRD1, IRS2, ITPRIP, JUN, JUNB, KLF6, LMOD2, LPL, MAPRE2, MPP3, MYL12A, MYL2, MYL3, MYL6, MYO18B, MYOM1, MYOZ2, MYPN, NEXN, NID1, NMRK2, NR4A1, NR4A3, NRAP, NUDT4, OTUD1, PDK4, PDLIM3, PDLIM5, PHACTR1, PRELID2, PRKAG2, PRKAR1A, RHEB, SAT1, SDCBP, SLC19A2, SLC38A2, SLMAP, STAT3, SVIL, TANC1, TNNI3, UBC, USP54, XIRP1, ZFP36, ZNF331

Column: NIHMS1835045-supplement-Supp_table_6Supp_table.xlsx-Sheet1-vCM4_gene_symbol
Caption: described (vCM1.0-5; (4)) and four new cardiomyocyte states: vCM1.1, 1.2, 1.3, 3.1 (Fig. 2A-B, **Table S6**)
Genes (100): ACTA1, ACTB, ACTC1, ACTG1, ANKRD1, APOBEC2, ATF4, ATP5F1A, ATP5F1B, ATP5F1C, ATP5IF1, ATP5MC3, ATP5MJ, ATP5PF, BSG, BTG1, CAVIN2, CEBPB, CFL2, CHCHD10, CITED2, CKM, COX5A, COX5B, COX6A2, COX7B, COX7C, COXFA4, CRYAB, CSRP3, CYC1, CYCS, DDIT3, DES, DUSP1, EIF1, EIF1B, EIF4A2, EIF5, FABP3, FTH1, FTL, G0S2, GADD45B, GADD45G, GAPDH, GJA1, H3-3B, HSP90AA1, HSP90AB1, HSPA1A, HSPA5, HSPA8, HSPB1, HSPB3, HSPB7, IER3, JUN, JUND, KLF6, LDHB, LMOD2, MB, MDH1, MGST3, MYH7, MYL12A, MYL2, MYL3, NDUFA8, NFKBIA, NKX2-5, PLK2, PLN, PPP1R15A, PPP1R3C, RDH14, RETREG1, RPL10, RPL35A, RRAD, SBDS, SLC25A3, SLC25A4, SMPX, TCAP, TNNC1, TNNI3, TNNT2, TOB1, TPM1, TSC22D1, TUBB4B, TXNIP, UBC, UQCR10, UQCRB, UQCRFS1, VDAC2, XIRP1
